Paper: PMC3433154
Source: Rummagene, which extracts columns of genes from supplementary tables. Genes are given as human symbols even where the study used another organism, and not in the table's order.

Column: CDI2012-582716.pdf-3-IL-2
Genes (6): IL10 IL13 IL15 IL4 IL6 IL9

Column: CDI2012-582716.pdf-5-IL-1α
Genes (5): IL15 IL2 IL4 IL6 IL9
